Gene lists read by software from the paper's tables and supplementary files (Rummagene). Names were converted to human gene symbols, whatever the organism studied; row order is not kept.

Genes (81): FSTL3 EXT2 CPVL ANTXR1 MET MRC2 HSPA13 GPC1 TGFB1 FN1 TWSG1 PRNP FAT1 ECE1 ITGB1 PLOD2 SPARC ANPEP B3GNT2 PTK7 SUSD5 ITGA5 COL6A1 COL1A1 MICA PLAU CTSA FST TXNDC15 CTSV NT5E GRN CD44 COL5A1 CCDC80 JAG1 COL18A1 OLFML3 AXL MFGE8 SERPINE2 P3H1 APP SEZ6L2 CRIM1 CTSL ICAM5 PVR CGB1 PLAUR COL6A2 CRTAP PLTP CTSB CD109 ECM1 PLOD3 DKK3 BTD DCBLD1 LOX THBS3 ABI3BP CLU SERPINF1 IGFBP3 POSTN TGFB2 LOXL2 CDH2 LAMC1 FBN1 GCNT2 LIF EXT1 CLIC1 BMP1 FSTL1 TFPI ITGA3 COL12A1
Column: v1.xml-Table_2-Gene_name

Paper: PMC3383053
